Source: Rummagene, which extracts columns of genes from supplementary tables. Genes are given as human symbols even where the study used another organism, and not in the table's order.

Genes (331): DYNC2H1, CYTL1, EFCAB13, MLIP, ETV6, LTB4R, TM6SF1, LAMB1, CACNA1A, BMX, FAT1, CEP162, DMD, SNX10, NPAS2, ZNF175, ANO2, AZIN2, DCHS1, ACADSB, TNFRSF11A, LIPG, CCDC34, DENND3, EGFLAM, ITGB4, SYNJ2, SERPINE1, CD34, DHRS3, BIN1, PIGK, ITGA10, THSD4, DYNLT5, TNFRSF25, EFNA1, ZCCHC2, NINJ2, BRIP1, PBX1, ADAMTS6, ZCWPW2, RAB40B, ADAMTSL1, GEN1, HS3ST1, ZNF181, ITPR2, DAPK1, NAV2, OLFML3, LPP, ENTPD1, SOX13, KLF10, KANK3, PRCP, ENC1, UBASH3B, WDFY4, DZANK1, SSH1, ASPM, ARHGEF17, CDK1, SERPINB1, SH3TC2, KDM8, SEMA6B, TPCN1, MYLK, FLT4, RNF141, HYAL2, PLAC1, LDB2, KRABD2, SMAD7, CTF1, ABAT, PALD1, RNASE1, MATN2, ROBO4, CEACAM21, EPAS1, SLC44A3, TBC1D2, SH2D3C, RARA, IFT140, CDH24, ELK3, TMEM260, PTPN4, TMEM237, GPR146, PSD3, ARL4C, ABHD2, HMMR, TSPAN5, SYNPO, TRAK1, ZNF33B, FAM185A, SIRPB2, MAP2, RGS7BP, PROCR, KLF7, PTPRB, EGFR, IL4R, SULT1B1, LTBP2, ALOX5AP, ANGPTL2, FLT1, ERCC6, ACAD11, PTTG1, CD82, NFE2L3, HYI, ZBED11, PRKCE, CLDN11, HES1, MYO5C, LTA, CCDC85C, PLTP, DUSP4, GALNT18, TTF2, FAS, ADAM23, HMGB2, KCNN4, LRRC75A, EPHB1, NCAPG, TRIB2, KRT7, CUBN, NREP, LIMCH1, PSORS1C1, SH3RF2, CGNL1, PRICKLE2, BTD, HTRA1, ADGRG1, ANKRD1, GPSM2, LYRM1, BMF, FAM131C, SLC6A6, EMCN, CDK6, LDLRAD4, DDR2, GABBR2, STAT4, ANKS1A, RPH3AL, MYRIP, DDX11, NEK6, STRBP, SETD6, NEDD9, ITPR1, MTSS1, RRAGB, STX3, AMIGO2, PLK2, DYNLT4, LAMB4, LMOD1, COL1A2, CTSF, FAM43A, ERMP1, CACNG6, CLMN, KLF9, PCED1B, KDR, ME3, ZNF438, PIK3C2B, ZNF366, CFAP57, ABCC3, PIK3C2A, GPR39, BCL9L, TMEM87B, KLHL3, IFT80, ATP6V1G2, PLXNA4, TCEA2, TMEM44, SLCO2A1, PIK3R1, HHIP, IMMP2L, CELSR1, MCM7, SSC5D, ADGRF5, CIT, PKD1L1, ODAD4, RAD54L, SORBS2, MMP2, NAALADL2, PBXIP1, SMURF2, CAPN11, NFIB, NID1, RPS6KA2, TSPAN9, MYO1B, SIDT2, DDIT4, SLC39A11, MEF2C, COL18A1, C16orf86, CCL2, BCAR1, WDR27, LIMS2, ARHGAP26, CCDC17, RAPGEF5, PIK3IP1, LYST, SLC5A4, CLHC1, SAMD12, HIF3A, HTR2B, RAPGEF4, RHOBTB3, DYSF, RGS12, STARD8, SREBF1, ESAM, DDX60L, CASP1, LRP5, ABCC1, ADGRG6, EZH1, TINAGL1, ZMYND8, SPOCK1, FRY, PCDHGC3, NLGN1, RELL1, SAMD13, NUMA1, APOLD1, CYYR1, ACSL5, SPNS2, PCDH12, PAPLN, DNMT3A, SPSB3, KCNAB1, APOL3, SDCBP2, LIG1, SCNN1A, GIPC2, AQP1, E2F8, LNX1, F2RL2, CPNE5, USHBP1, MAOA, KIF22, ABCC2, CEP126, PMEPA1, PMS1, APOB, FMNL3, NLRP1, UBA7, NRARP, MACROD1, RNF152, F2RL3, VWF, FXYD2, CLDN15, IQUB, STOM, CDKN1C, HECW2, TNS1, CDSN, ALPK3, EXO1, PLAT, DNASE1L3, YPEL1, PLEKHA6, CDC45, NINJ1, CCDC88C, EGFL7, HOXB3, KLHL6, FLRT2
Column: mmc7.xlsx-Sheet1-Unnamed_9

Genes (896): CCM2, SNTB1, ILDR1, SEPTIN9, ANKRD44, CCND3, CLTC, OSBPL10, PRKCH, MFNG, CACNA1C, TRIO, ELF2, CFLAR, HDAC7, TPD52, SMC6, CCDC12, HIF1A, EPB41, POLK, NR3C1, WIPI2, HEXIM1, LRP10, RBM26, RNF145, PAPSS1, NRP2, FRMD4A, PSMA8, KCNMA1, ARHGAP22, CBLL1, COBLL1, TLE4, ESYT1, HMOX2, SAE1, KMT2A, TNR, CSGALNACT1, ERC2, TLE1, CEMIP2, CROCC, PARM1, ZRANB3, ITPR1, KLHL6, VPS18, NCK1, DMD, CFAP418, TOP3B, SLC9A8, ELMO1, CLDN11, ST18, MARCHF3, MICU2, XIRP2, CASP10, DAAM1, EML6, MRPL1, MCC, KCNJ1, SLC7A6, HDAC9, STAT1, C10orf105, SLC15A4, PDIA5, SMAD3, HACL1, SOBP, RORA, OTULINL, GRID1, MAPK10, ZBTB16, ICAM2, FBXO38, SMYD3, ZNF217, GET4, SPATA13, MTSS1, CLNK, CAMK2D, FGGY, MAP2, ENG, MDM4, CUEDC1, CCNI, TMT1A, OSBPL3, VTI1A, YPEL2, ANKH, ELK3, ANO3, CARMIL1, ASAP1, GMFG, WEE1, GPR68, WIPF1, SIDT1, HSBP1, STAT5A, RASSF2, OAS1, SAMD4A, RALGPS2, STK24, NDUFB9, RGS20, KIAA1217, ARHGAP10, EZR, IL4R, SAMD12, SUB1, UBL7, COA1, RFTN1, PRRC2B, KDM5A, AGPAT5, CEP120, ANO6, SPOCK1, SPRY1, SSH2, RPRD1A, TTLL11, PCDHGA2, MBNL2, GCNT1, ZCCHC7, ABCC1, NFIA, TIPARP, GSDME, CYREN, WASF2, MCM7, SRFBP1, DUSP1, KHDRBS2, SPRY4, PAFAH1B1, SH3RF3, NFATC1, LAMP3, RASSF6, ZNF608, NLK, CREB5, RB1, ZPLD1, YTHDC1, NUFIP1, UTRN, PDLIM1, PLEKHM3, GRM8, FYN, SAP30BP, AUTS2, NINJ2, APBB2, DAPK2, ST3GAL1, VMA22, PACS1, NSMCE1, USP3, RASSF3, TXLNB, SEC14L1, RCOR1, ZFR, SLC38A1, CERT1, ANXA11, SH3BP5, MCCC1, CTBP2, STARD10, NINJ1, TNFSF15, HIVEP2, IL10RA, CTCF, ETS1, RAPGEF1, STX7, NEDD9, MYO9B, TMEM140, PRKG1, AGBL3, ECHDC3, TBC1D22A, GALNTL6, ROR1, CD47, TSPAN13, SLC8A1, PCED1B, BICRAL, EML4, JAZF1, NRCAM, COMMD2, RBFOX2, HECW2, CBLB, SLC60A1, UBE2E1, CLMN, NTF3, KAT2B, PLCG2, STK4, RAPGEF6, AP4M1, RAP1GAP2, DOCK10, PLSCR1, CNNM3, LPIN2, SCAF8, PITPNC1, ATM, AIDA, MGAT5, MAMDC2, AFF1, MAML2, ANKRD11, RNASEH2B, ARRDC2, SBF2, KAT6A, HBP1, SLC9B2, CDH23, SLC16A6, STK17A, ANK3, MOXD1, MTOR, RAP1B, INPP5A, TMEM154, TBC1D14, RASA3, TRAF5, ARSG, IL1RAP, GAB2, ATP6V1G2, AAK1, MAP4K4, LPP, CTDSP2, TNFSF8, MIDEAS, GARRE1, TBC1D17, STARD13, ERGIC1, KIAA0040, SWAP70, STIM2, TNFRSF1B, TBC1D5, GTF3C2, SGK1, SNX18, CABLES1, DDI1, SERTAD2, TICAM1, KMT2C, FAM107B, ARID1A, CEP295, TRHR, CDK6, RPTOR, NABP1, GALNT6, MAP1LC3B, JAK1, SLC35E3, ARID1B, ARHGAP17, RPS6KA2, TSHZ2, PTPRE, MEF2A, AFG1L, WDR48, CEP135, PLCL2, LHFPL2, GDPD5, NSMCE2, PDE4D, GMDS, SPRED2, NCBP3, PRKCA, GRIP1, CD53, CGNL1, SGIP1, AP1M1, PLEKHG1, RPRD1B, TBC1D8, MBP, ATP2B4, RASGRP3, VWA8, TRPS1, OGA, EXD3, DOCK9, CNOT2, TGFBR2, ZFP36L2, SUGCT, MYO16, ZC3H7A, GRK5, LRRK2, ATXN1, CCNY, CTNNBIP1, SHLD1, ADA, CDYL2, LMO2, BMF, ITGAE, SNX9, MDFIC, FIRRM, SNRNP27, DNAJB2, FOXJ2, LIMD2, USH2A, KAT6B, DGKD, UBE2R2, CD86, CPNE5, KIAA0586, STX12, UACA, JADE2, GSTP1, CDK14, CERK, AFAP1, SLC25A37, LIMD1, ENPP3, CTF1, DENND4A, DNMBP, SUSD1, SLC43A2, STAT3, GRIK1, BTD, TRAK1, RNF216, CSMD2, BTRC, TBCD, SPATS2L, PIK3CA, BACE2, ATAD2, FUZ, CCDC88A, DARS1, NKIRAS1, SSBP2, AHCYL1, BCAS1, ELOVL5, NFATC3, NIBAN3, AP3M2, TRIB2, CLIC4, FOXO1, SHQ1, POLR1A, ALG12, NUAK1, FILIP1L, SLC7A7, PTPRC, KCNMB4, NMD3, PRDM1, MGLL, NCOA1, TNIP1, PIP4K2A, IGL, GRAMD1C, LCK, PRKCE, IRAK2, MTHFR, SPEN, DNM3, NUP160, RPH3AL, ARID3A, LRRK1, UBE2B, EBF1, RCBTB2, SSBP3, UQCC2, DDIT4, MS4A2, ENTPD1, ZNF860, MYO1E, LY75, VGLL4, MYCBP2, SLC1A1, UMAD1, GOLM2, PCNP, RAB30, CCDC77, PLA2R1, CBLN2, BACH2, RAD51B, SNTB2, PXK, ENC1, MAPKAP1, TVP23A, CA8, MAML3, GPR19, PIM1, ARRDC3, EPS15, MAZ, TECPR1, HIPK2, PKIG, PLXND1, TACC1, PSAP, AKAP19, IRAG1, ST6GAL1, ENTPD4, CSRNP1, PLXNB2, SYBU, KLF9, AP2A2, HIP1R, ABCC4, NF1, MGAT1, INO80, HMGN4, CRACD, AVL9, ZNRF1, PYGB, ABCA6, SKAP1, TUT7, RBM6, CITED2, ARID5B, HCN1, INTS10, KDM8, ANKRD13A, HTT, CHST15, AGO2, SLC35D4, LOXL2, DTNBP1, UPF2, PIK3AP1, FMNL1, RC3H2, CCDC88C, ARMH3, BIK, TOX, GABPB1, RPAIN, UTS2B, UBC, HMGB1, B4GALT1, PPTC7, LYRM1, AKT1S1, AKAP13, FBXO8, KLHL33, TBXAS1, PDE4B, MAP4K3, TCF12, TSPAN14, CEP44, NUP88, VAV3, IL20RB, OR2AG2, SLC35F5, CDKL1, KCNN3, MYO1D, LRRFIP1, ATXN7, HIP1, EAPP, ARHGAP24, RICTOR, CRYBG1, GABARAPL1, SYNE1, ENDOD1, CDK5R1, ISG20, SLC11A1, DIP2B, GPRIN3, AP1S3, DOCK2, TNS3, USP6NL, SMAD1, LIMS1, CDC42SE2, TRAM2, TMEM156, ATP8A1, TBC1D15, FKBP5, GPCPD1, DMAC2, GMPR, PTK2, MCTP1, RASGEF1B, PAG1, TRIM25, PIK3CG, CCDC97, RAPGEF2, CD82, CYTH4, RIC1, IER3IP1, NIPAL4, BRIP1, SMNDC1, HIBADH, RABGAP1L, ABLIM1, DPYSL2, BANK1, KLF6, TRAF1, MYO5C, ARHGDIB, LDLR, PIK3R1, LYVE1, TXNDC5, PEAK1, SLC9A9, LAMC1, EZH1, ST8SIA4, SIRPB1, TMEM163, PCDH9, INPP5D, XYLT1, EPHB1, TSPAN7, NRARP, PHTF2, XXYLT1, IL7, CHST11, AFF3, NDUFAF6, ABCA8, ACAN, FOXN3, KANK1, CACNA1A, TPST2, CCDC50, MCTP2, NEK10, MARCHF8, VPS13D, TSC1, STK35, CLEC2D, MAP3K8, SH3TC1, TATDN3, BCAS3, SYVN1, CLXN, ZMYND11, ESYT2, RBM17, CYTH1, KLF12, TK2, LRCH1, ASPH, TAGLN2, RNF121, GLI3, ADAM19, KDM3A, ZFP36, ANKRD40, STRBP, ESR2, ALOX5AP, SYNPO2, SNX10, CDK17, CIPC, SRGAP2B, FRYL, ITGB1, FOXO3, CEP162, CCNG2, MACROD2, UBASH3B, DMXL2, CELA1, TG, PPM1L, SH3RF1, ABCA10, USP48, ETV6, BCL2L11, SQSTM1, CPEB3, UGCG, CHN2, PNPLA8, PIK3C2B, GAB1, CLCN4, NUDCD3, ARL4C, PNRC1, CHLSN, FOCAD, MCPH1, NOP14, PRDM10, FCHSD2, EFNB2, CUL4B, SLC44A5, EIF2AK3, EXOC4, MBNL1, ECE1, CLASP2, ARIH1, WDR27, TMEM235, SFI1, SNAP23, NEK6, TDP1, CMSS1, KCNH6, L3MBTL4, LRP3, PAN3, ZDHHC14, MRPL15, WDFY4, RERE, MYOF, FOXP1, SUN1, ACOXL, RAPGEF5, WDR19, EVI2B, TSFM, GNG7, MYOZ2, DNASE1L3, RALGDS, PIK3CD, BTLA, IMP4, POMP, SHPRH, MCUB, TERF2, OGFRL1, RBL1, FRAT2, DENND3, MDM2, MME, ZNF750, NFX1, ITPKB, CNTNAP2, TIMM9, MEF2C, DLG2, OTUD1, B3GAT2, PWP2, XPNPEP1, TRIB1, FADS3, JAKMIP2, TLR1, BLOC1S5, PPP1R16B, TMEM74, ATP6V1G3, FOS, ITPR2, CEP112, HNRNPL, PDS5A, CABIN1, JARID2, ADK, ANKRD46, HELZ, HNRNPLL, ANKS1B, SLC22A5, ANO10, TMEM132B, CDKAL1, STK17B, PREX1, PBXIP1, ZSWIM8, FRMD4B, ARMC9, EPS15L1, F13A1, CTSB, PLEKHG7, GPC6, PLCXD2, VMP1, SND1, TANK, FAM43A, PLPP3, SOCS5, ACP5, PIK3IP1, PCDHGC3, LMTK2, SPATS2, PUS7, RRM2B, PTPRD, LRRC8C, ILRUN, RIPOR1, UIMC1, RBPJ, RGS3, SUSD6, SYTL2, CHRNA1, LNX1, RGS6, MARCHF6, CD55, PHF19, ASTN2, NOD1, CEACAM21, PIGV, SEL1L3, RHOH, GNA12, UVRAG, DCP2, IGF2BP3, COL20A1, CTDSP1, WASHC4, CYRIA, LRRC8D, ABTB1, EIF2B5, CNST, DENND5B, PARN, POU2F2, EBAG9, AGPAT4, LAMB4, BCR, FAM185A, MYO1B, BTBD16, PDE11A, PCDHGC5, PSME4, PCGF5, DCUN1D3, EEA1, IKZF1, CTIF, CAP1, FAM53B, ALCAM, SLC29A3, TPRG1, CDK13, ARHGAP5, RAB43, CD28, PTCH1, TBC1D4, TTC7A, CORO2B, CLCN6, KCNH8, TLR4, SIPA1L3, NMRAL1, CD180, SQOR, PARP12, BROX, TRIM23, HMCN1, PHF3, CBFA2T3, SMAD7, PALM2AKAP2, RNF144A, FLOT2, TP53INP1, PIGK, FLI1, GNG12, MGMT, AKT2, ABCG1, IFNGR1, CBX7, QTMAN
Column: mmc9.xlsx-Sheet1-Unnamed_5

Genes (1319): KREMEN1, KATNBL1, CYBB, RASGRP2, ANKUB1, GPT2, POU2AF1, CR2, SLC12A3, SCAF4, TRIM36, SLC1A4, JCHAIN, TRIM22, CELF2, SNX22, PPHLN1, SPMIP7, EEIG1, SAMD1, DNAJA2, KLRB1, BMP3, THRB, ZSWIM9, PLCXD3, FAM3C, RSPRY1, UTY, MRTFA, KDM2B, UBE2I, KLHL5, MIP, MYO7B, LANCL1, TMEM14B, CNTN6, ERN1, AP1B1, BCL11A, DRC10, OTUD5, PXDNL, TNKS, ILDR2, NPTX2, HACD2, LY9, SLC37A1, DLAT, MUC3A, PRPF31, SLC9A3, USP22, SNX2, ZDHHC18, MAP2K1, HLA-DRB1, HEXIM2, RP9, PIK3R2, WDR81, NUMB, DOP1B, PSMD3, IRF2, RAPH1, ACBD3, DYNLRB2, MAG, LYRM7, ATXN10, SPPL2B, DGKG, KIT, TXNDC11, TMEM123, LRGUK, UHRF2, HERPUD1, ZNG1A, CPNE3, CHL1, MTMR12, FBXO46, TEAD2, PPP2CA, SIX1, ZFYVE26, SHISAL2A, SERPINB9, SLAMF1, G6PC1, FAM177B, PNOC, CD19, SENP5, PRKCB, CKAP2, TTF1, IFNLR1, FBLN5, INPP5B, FCRLA, SERINC4, EWSR1, ZBTB14, MEN1, PRICKLE1, DHX40, KCNQ3, FKBP15, PTPRT, ZER1, SP100, RUMY4, PBX3, RLF, SERF2, BRIX1, ZNF141, ADAM28, TBL1X, METTL9, NETO1, DEFB131B, PDSS1, CAPZB, USP37, CXCR5, CNPY3, THEMIS2, ZNFX1, ZAR1, HSPBP1, FARS2, MSL2, FZR1, SLC9A7, POM121, CAMK1, RPA2, PRDM15, MRPL4, ARL14EP, CD83, MAP1LC3A, SLCO5A1, GPR82, LNPEP, STMN2, HDAC1, GPLD1, EDEM1, XKR6, VNN2, IFNA1, SCAMP5, NDUFAF1, GALNT2, FFAR2, UBE2G1, LDB3, FOXP4, RNF103, CD27, PPP1R9B, PDE4A, SLC24A3, ARID2, FUT8, IL4I1, PBX4, TRAK2, ZNRF2, GPATCH11, SGMS1, ITPRIPL2, MPZL1, PAOX, BRWD1, ABCF1, SAMD7, LINC02798, EHD3, KCNA6, CD48, FAM193A, ZNF585A, PTAFR, PAPOLA, NT5C2, TRAPPC10, SLC41A1, DRG1, OGG1, IRF8, CYTIP, RAB9A, GBA1, PRDM4, SLC39A10, P2RY8, JUND, TSLIG1, CASP8AP2, HTR3A, CCDC69, KLHDC4, KNTC1, SMG7, FRA10AC1, GNAZ, TESK1, FNBP1, GCC2, TXNDC9, CERS4, CAMKMT, AK6, PIGU, PNKD, DLEC1, SCPEP1, MX1, ASB13, MYLK3, TLK2, MOB3B, C1orf141, PAX5, STS, TACC3, CCDC73, MAP3K15, PPP2R5C, RAD17, JDP2, TGIF1, UBE2D2, DDX28, MKLN1, SLAIN2, SFTPD, TMEM268, LTB, PDGFD, COPS4, MAST2, ARHGAP25, ATP6V1E1, ZNG1E, MRO, SGSM3, TMEM263, UST, GCSAM, MAPK14, SACS, GRAPL, B3GLCT, FAABTP, ARHGAP15, NELFB, SYNE2, GRK2, PM20D1, COX19, VXN, BAIAP2L1, BLM, MMP7, DCAF11, CCDC141, BCL7A, KBTBD8, MGAT3, NEMP1, TRIM69, GAK, SLC66A2, LYPD6B, SNX3, CNOT8, ACSL3, BCL3, CDHR3, NUP210, SEMA7A, NT5C3A, UBE2E2, CCDC138, TEC, EHD1, CFAP251, RNFT2, QTGAL, ADAP1, SMARCB1, KLF2, PCCB, SMIM14, NUP62, SEMA4A, TMEM242, CD1C, NUF2, RSPH14, RABAC1, ADAM17, CCDC191, NPIPB6, SELENOF, COMMD3, GTPBP8, CACUL1, ZNF710, STAMBPL1, SGPP1, PER1, FBXO10, ZNF791, RUBCNL, NPY, PSMB6, FERMT3, CNOT6L, TIGD2, FMN2, BMI1, RBBP4, SAC3D1, FLT3, TLE5, OR2A4, HMCES, PFKL, NCK2, TPBG, RLN3, CDCA7, RMI2, DYRK3, ZHX3, LRBA, RAB15, MICAL3, KANK2, DDX6, SMAP1, TMEM131L, PCDHGC4, ADAMTS7, SAG, C5, TSC22D3, VAV2, DDX17, AGMAT, HDAC4, WDR5, PTOV1, SNX8, GK2, TMED8, ATP1B3, TRIM48, PISD, ADARB1, SC5D, RBM33, TCP1, DBNDD1, CNTRL, PLEK, GINS3, CIITA, DENND2D, TMA16, JAML, ATF6, DTNB, CABP4, SOWAHD, PHC3, SYT13, GADD45B, SLC46A2, PHKB, ITSN2, CD22, EIF3B, RIPOR2, CXXC5, CD37, MAT2B, CDCA7L, R3HDM4, TSC22D4, IL13RA1, SP1, ZFAND4, MAP2K3, STK16, OPA3, ADAMDEC1, EMB, DNAJC16, MRPS6, CRTC3, LHPP, TP73, GSAP, CTNNBL1, ERC1, ATP5MG, RUMY2, ARHGEF7, EXOC2, P2RX5, YWHAQ, AIRE, PELI1, CASD1, CHMP7, MAPK1IP1L, ZNF609, PTPN6, IFT57, GALNT14, TTC34, ICOSLG, DCAF12, MSANTD1, RHOQ, NR1D2, MIPEP, CYBC1, FGD4, OAS2, NCF1, MOB4, PRELP, CNOT11, TLR6, TRIM37, NTNG1, LRRC2, TAT, PDE3A, ENAM, BRI3BP, SLC25A19, TAB1, PRPSAP2, SCIMP, NRL, ITGB7, TIAM1, IL19, WNK2, DEAF1, C5orf15, CUL3, AQP4, STAP1, C12orf42, MOB3A, TMEM64, BRD10, JADE1, GORASP1, MCM5, HRK, DYRK2, LYPLAL1, LZTFL1, TASOR2, TEX9, LYSMD1, SERINC2, ERAP2, USP44, TAGAP, WDR41, RASL11A, ARAP2, LYL1, LIN9, USP34, ACAP2, ITM2B, DIP2C, SLC38A9, LIME1, RRP12, GARIN3, MALT1, RFC2, SH3KBP1, ZNF487, MKI67, HFM1, FAM228A, OGT, SYNDIG1, ST3GAL2, ALOX5, SEC22A, DTX2, C2orf76, PILRA, USE1, NLRP11, RECK, PRKACA, GPAT4, IP6K3, SMAP2, P2RY12, CEP128, SYNDIG1L, LBH, SNED1, IKZF3, ENTREP2, PLAAT2, TOR1AIP1, DNMT1, RMC1, MARCHF1, PLXNC1, UGT8, FBH1, PTPN18, SNN, CDC40, CARS2, TRIM51G, AMFR, ADA2, SLC12A8, C9orf152, SPAG16, EGR2, BLOC1S6, BCL7C, SP140L, PLBD1, DUSP11, NDC1, AKNA, CTCFL, UBE3C, CD40, CRLF3, GPR34, PARP15, TSHR, COL2A1, BICD1, PHAX, PYM1, GOLGA3, RELB, SBDS, A4GALT, SREBF2, NKX1-1, PRND, DOT1L, MFHAS1, SLC9B1, VOPP1, CCDC200, CNR1, C3orf52, BLK, PSMA6, MED23, ANKRD30BL, ZEB2, LYPLA1, SERPINI1, TCEA1, KYNU, MPPE1, NARS1, NFAM1, TRABD, NAA15, MNS1, PLG, DENND4B, MBNL3, FCRL5, FGD6, APOBEC3G, TEX14, PRR14L, ART1, ING1, PINLYP, HELQ, PHF21A, TM9SF2, CXCR4, CPM, BIN2, ADORA2A, ORAI2, C10orf67, POU2AF2, GGTA1, SHC3, CCDC152, STRIP1, SETBP1, MYO9A, PHACTR1, SRC, NLRP6, SORBS3, TTC21A, SFSWAP, KCNA3, BCAS4, NBN, TFPT, EPN1, UBAC2, FCRL1, ST14, DAPP1, USP40, CLMB, LYSMD2, L3MBTL3, FBXO11, TUBA4A, MOB1B, HLA-DMB, BUB1B, CAPN10, SEC62, MROH1, KCNG2, RNF13, UNC93B1, HIVEP3, FAM8A1, LGMN, CD247, DLG1, CYFIP2, SNX16, FAM78A, TPD52L3, PTPRQ, RAB4B, DENND6B, KATNAL1, UBB, SMKR1, MELK, FAM111B, DNAJC5B, SLC2A1, POLR1F, MBD2, CYGB, ABCA1, GARS1, GCN1, EEPD1, TBC1D23, SLC10A2, NFYB, UBE2O, ADCY7, FAM120A, RBBP5, SORL1, WDTC1, TMEM161A, CADPS, MTF2, PDE7A, ARHGAP6, ZBP1, AIM2, VPS51, HLA-DOA, CHRAC1, ZNF775, RGS2, VAMP2, RPS6KA1, MFAP1, RIN3, WWOX, DCLRE1C, CD79A, APOF, SP110, PPP1R3G, CCNT1, BICD2, ACTR2, CREM, PDE6H, APOL5, PPM1D, RECQL5, CDC123, CNN2, MAK, MAD1L1, BLNK, DIAPH2, TARBP1, RNF19B, PIK3R3, IL21R, ZNF732, TCEANC, MND1, ETV7, BBC3, RNF122, TRIM14, QTRT2, VPREB3, ALDH9A1, PMVK, FCMR, BIRC3, DHRS9, DTD1, DLX3, USF1, TRIM38, KRTAP4-11, GDI2, CREBL2, STAT5B, ANXA6, ALG10B, TRAFD1, DUSP10, DTWD1, SPOPL, NKRF, SLAMF6, RAB3GAP2, NXPE3, ZHX2, ALOX15, TASOR, NSG1, ZNF70, HMBOX1, CHCT1, SPECC1L, AMZ2, RGSL1, MYOT, LAPTM5, CERS6, LEPROTL1, ANAPC16, ESRRG, VIRMA, DPEP2, CTBP1, ADRB2, ENO4, LY86, TRANK1, AMN, TAFA5, GAPT, PARP11, CLEC16A, TCL1B, SP140, PIP5K1B, DHX8, BAIAP3, SLX4, AFF2, FAM220A, ZNF721, IZUMO4, ASB2, UBXN11, ZCCHC10, ARHGEF18, XPR1, CHMP3, USF3, C1GALT1, MTMR14, IL2RA, E2F5, MITF, AKAP7, JADE3, CYB561A3, LBR, SETD7, SPAST, F9, MS4A1, NUAK2, PRDM2, BCOR, RNLS, STAG3, DRAM2, CCR6, CD81, CEP97, POU2F1, IRAG2, RRAS2, LILRA4, N4BP2L2, RAD23B, LSP1, UBFD1, IFNGR2, ENTHD1, ICE1, TNFRSF17, DYNLL1, OSBPL8, MSN, MLXIP, ELL3, FANCA, STARD5, NAA35, CALCB, NCAPH, MEI1, LONRF1, TRIM5, AGRP, SHANK2, WWC3, HTR1F, SYPL1, KLHL14, FAM227B, SIK1, NME1-NME2, EXOSC2, TOR4A, RABEP1, HS2ST1, SEC61B, LHFPL6, FNDC1, FAM194C, MBD4, NUGGC, FYTTD1, SLC39A12, GLB1L, TNFAIP8, NIN, PLEKHA2, PTGDR, RGPD1, CCDC106, SYCP3, AOC1, TRPM6, GLT1D1, DEGS1, SNX15, PUS1, ZGPAT, CPQ, ZNF365, DCP1B, UCP2, C16orf78, CLCN1, RCAN3, WNT2B, CAMLG, EFHC1, MAP3K9, EARS2, PASK, NADK, HTRA4, PNPLA7, STPG1, RPA4, SEPTIN6, FCHO1, ADARB2, KMO, GAD2, MYRFL, SMARCA4, SLC52A1, ATP2A3, QPCT, CD38, RSF1, HEMGN, CLPTM1L, PVRIG, RGPD2, GRAP, SLC9C1, SDK1, MNAT1, SCGB1C1, EMP2, MMEL1, APC, LRRC32, MAPKAPK2, USP35, ENSA, SLC16A9, HLA-DQB1, SNAI2, QRSL1, PARP8, CHRNA9, ADPRHL1, CORO7-PAM16, NME1, THRAP3, TAPBPL, CNR2, KRTAP16-1, HSPD1, SPDYC, INSIG1, ZBTB38, VDR, BOD1L2, ACO2, TCHP, GHR, CCR9, GTF2IRD2, USP8, PIGL, GLRX5, SLAMF7, CDK5RAP1, AP1M2, LARGE1, SHCBP1, RPL39L, OR5B21, RAB11FIP4, MON1B, DEFB115, HPCAL1, NCOA6, SHOC2, RPRML, RFC1, FRMD5, SETD2, MYBL2, ARL2BP, ATP2B2, INSIG2, FBXW8, CCDC6, NSMCE3, DCK, RAB11FIP1, ADPGK, SH3BGRL3, BANP, PTK2B, EIF3D, PDCD10, GPR18, GNAL, CD69, GGA2, FAM156B, CNKSR2, TMCO1, MAPK11, MFAP5, IGSF6, EGR3, TRIM31, CHI3L2, ZMAT3, ABHD15, MYC, RGS13, PPP3CA, ZMPSTE24, ZMYM4, BEND5, GPR160, GPR137B, FCRL4, ATF7IP2, TANGO2, UBR5, ACY3, DOCK8, ITGB2, ARHGAP45, QSOX2, ELF1, NLRP4, MAN1A1, CCR3, RANBP2, DHTKD1, PRCD, NKX6-3, ZNF107, MADD, MYBL1, AP3S1, HVCN1, RUBCN, DTX1, C11orf24, KIF16B, PPM1K, KDM7A, TRAF3, FEZF2, ALDH5A1, SNX25, RUMY1, UNK, SIAH2, MTUS2, CR1L, SEMA4B, EVI2A, MIXL1, IKZF2, CENPM, ABCA7, RIOK3, DYNLT3, CACNA1D, CAPN7, CRAMP1, ZNF318, CD72, DUS2, PPP1R2C, SSUH2, ZFP36L1, TESK2, SFMBT1, E2F4, CAMP, PLIN3, USPL1, IFI30, ZNF800, DHRS12, PPP1R12B, PUDP, ADGRG5, NBR1, ZBTB20, ETV5, IFT70A, LARS1, ZNF441, LIG4, MRPS27, CD99, RBM38, PLEKHF2, ATP10D, MZT2A, PDE8B, ECHDC1, XPO6, SLC2A5, BHLHA15, SYK, FGFRL1, RAB8A, RBFOX3, HLA-DQA1, OLIG3, UGGT1, SFMBT2, CHST9, MS4A7, NR5A2, NR6A1, COPG1, KLHL24, DBNL, COL19A1, TMSB4X, HSPA4, GRHPR, HACD4, UPK3A, ZNF490, PUS10, CLEC17A, RGS1, NELL2, TRIM26, PLA2G15, IFNAR2, LYRM4, RNGTT, ABHD5, APBB1IP, IQSEC1, IGSF21, MTERF4, SLCO3A1, CLN8, MXD1, SEPTIN2, MED30, TESC, TTC9, MIS18BP1, TYW1, IQCB1, ODF1, COTL1, SLC16A4, CTSH, DDX54, LPIN1, ZNF831, ERBIN, ASH1L, NSUN4, DDIAS, SLC33A1, CD96, MS4A12, RGS8, FAM76B, PGBD2, SSBP1, PRKRIP1, SH2B2, NEBL, SNTA1, ERP29, PSD4, VPREB1, SYT17, SDK2, ANKRD33B, NUDT4, UBE2K, SELL, SYS1, GPER1, TMPRSS15, LRRC31, FCRLB, NIPAL3, BPNT1, CDK19, ZNF215, TMEM138, ZNG1B, ACSF3, IL20RA, SLC2A7, SLC24A4, FAM117B, DPH7, SCAMP1, FHIT, PIP, NIPA2, DEF8, PDIA4, SNX30, CRB2, DCC, ESF1, TTC39C, TMEM167B, KIF3B, TADA3, LCLAT1, AGBL4, CASK, MARF1, IRS1, OXA1L, EFCAB5, TXK, ERP44, NGEF, KIF5C, GUCY2C, RAP1GDS1, PPP3CC, MSI2, COQ2, USP7, UTP6, GARIN6, VASP, NSUN7, TMEM243, RABEP2, CHRNA6, SBF1, MMD, EPN2, HHLA1, PPP6R1, BFSP2, MYBPC3, LINGO3, ZFAND3, EIF4ENIF1, ADD1, TESPA1, ACTRT2, TMEM80, P2RY10, VSIG4, UMODL1, SPOCD1, METTL8, TMEM131, SIK3, ABI1, STIM1, GRB7, CSK, ZNF90, TCF3, STRADB, NSD3, CD2BP2, TAL2, RHBDD1, GRAMD4, DCPH1, RGS5, IL16, ZNF559, SLC46A3, ZC3H12D, CRYGS, BOD1L1, SARAF, RAX2, PPP4R3A, CFAP299, MED12L, MCFD2, RAD1, B4GALT3, UBTF, EVC2, MOB1A, SLC1A2, TRPV2, GPR33, RBM44, SP3, NEIL1, ELP3, ARHGEF6, TCTN1, GMFB, THAP9, BET1L, U2SURP, EHMT1, HPS3, GNG2, TNRC6B, SORCS3, FAM170B, PLEKHG4B, EIF5B, TNFSF9, PA2G4, CENPU, RHBDF2, CFAP20DC, NSRP1, SEMA4D, KLF13, ZNF101, NFAT5, ADGRD1, TFEC, PEX5, SELPLG, RHBDD3, CHURC1-FNTB, GATAD2A
Column: mmc9.xlsx-Sheet1-Unnamed_8

Genes (7): AQP1, FOXO3, FOXO1, CXCR4, PPIA, ANGPT2, ESM1
Column: mmc11.xlsx-Sheet1-Supplemental_Table_S10_Primer_sets_for_real-time_qPCR_and_ChIP_qPCR

Paper: PMC10914484 (part 2 of 2)
